Gene lists read by software from the paper's tables and supplementary files (Rummagene). Names were converted to human gene symbols, whatever the organism studied; row order is not kept.

Genes (2370): AADAT, AAMDC, ABAT, ABCA2, ABCA4, ABCA8, ABCC4, ABCC5, ABCG1, ABHD12, ABHD2, ABHD4, ABO, ABTB3, ACAA1, ACAD8, ACAT2, ACBD5, ACCS, ACE, ACER1, ACER3, ACHE, ACKR3, ACOT13, ACOX1, ACOX2, ACP2, ACP3, ACP5, ACSL3, ACSL5, ACSM3, ACSS2, ACSS3, ACTC1, ACTG2, ACTN1, ADA2, ADAM12, ADAM28, ADAM32, ADAM33, ADAM9, ADAMDEC1, ADAMTS17, ADAMTS2, ADAMTS6, ADAMTSL3, ADAP2, ADARB1, ADAT2, ADCK2, ADCY1, ADCY6, ADCY9, ADCYAP1R1, ADD2, ADGRB1, ADGRG2, ADGRV1, ADH1C, ADH5, ADHFE1, ADIRF, ADORA1, ADPGK, ADPRHL1, ADRA1A, ADRA2A, ADRB1, AEBP1, AFF3, AFP, AGAP1, AGL, AGPAT5, AGRN, AIDA, AIF1L, AJAP1, AK5, AKAP14, AKAP7, ALAS2, ALDH1A2, ALDH1A3, ALDH3A2, ALDH3B1, ALDH4A1, ALDH6A1, ALG1, ALKAL1, ALOX15B, ALOX5AP, ALS2CL, ALX4, AMHR2, ANAPC15, ANG, ANGEL2, ANGPT2, ANKAR, ANKFY1, ANKRD13A, ANKRD29, ANKRD34B, ANKRD35, ANKRD36, ANKRD37, ANKRD52, ANLN, ANO1, ANO3, ANO4, ANO7, ANPEP, ANTXR1, ANTXR2, ANXA1, ANXA11, ANXA3, ANXA9, AP1AR, AP1G1, AP1G2, AP3B1, AP3M1, APBB1IP, APH1A, APLNR, APOC1, APOE, APOOL, APP, APRT, ARHGAP11A, ARHGAP15, ARHGAP26, ARHGAP30, ARHGAP31, ARHGAP36, ARHGAP4, ARHGAP6, ARHGDIG, ARHGEF10, ARHGEF37, ARHGEF7, ARK2C, ARL4A, ARL8B, ARMCX1, ARMCX5, ARNT2, ARRB2, ARRDC5, ARSD, ARSK, ARTN, ASAH1, ASAH2B, ASAP2, ASB5, ASB6, ASCL2, ASF1B, ASH2L, ASIC1, ASIC2, ASMTL, ASPA, ASPM, ASPN, ASS1, ASTN2, ASXL2, ATAD1, ATE1, ATF3, ATF5, ATG9A, ATP12A, ATP1A1, ATP1A2, ATP2B1, ATP2B4, ATP2C1, ATP5F1A, ATP5IF1, ATP5PF, ATP6V0B, ATP6V1E1, ATP6V1F, ATP8B1, AUH, AUNIP, AVEN, AXIN1, AZGP1, B3GALNT1, B3GALNT2, B3GALT2, B3GALT5, B3GAT1, B3GNT2, B3GNT6, BAD, BAIAP2, BAIAP2L2, BAP1, BARD1, BATF, BBC3, BBS2, BBS4, BBS7, BCAS1, BCAS3, BCAS4, BCAT2, BCCIP, BCKDHB, BCL11A, BCO1, BCORL1, BEND3, BEND4, BEND7, BEX1, BEX5, BGN, BHLHA15, BHLHE22, BHLHE41, BICC1, BIN2, BIRC5, BIRC7, BKGD, BLMH, BMP6, BMPER, BMPR2, BNIP3L, BPIFB2, BRCA1, BRCA2, BRICD5, BRPF1, BSN, BTBD3, BTG1, BTG2, BTK, BTLA, BUB1, BUD23, C11orf65, C12orf57, C19orf73, C1QB, C1QC, C1QL3, C1orf115, C1orf116, C2, C22orf42, C3orf70, C6orf163, C6orf62, C8orf76, C9orf152, C9orf72, CA1, CA13, CA2, CA5B, CAB39L, CABLES1, CACNA1I, CACNA2D1, CACNB1, CACNB4, CACNG4, CADM1, CADPS, CALD1, CAMK1, CAMK1D, CAMK2D, CAMK2N1, CAMK2N2, CAMP, CAMTA1, CAPN6, CAPN9, CAPSL, CARMIL1, CARNS1, CARTPT, CASP10, CASP3, CASP7, CAST, CAT, CAV1, CBFA2T2, CBFA2T3, CBL, CBLL1, CBR1, CBR3, CBX2, CBX5, CBX6, CCAR2, CCBE1, CCDC110, CCDC125, CCDC178, CCDC183, CCDC28B, CCDC33, CCDC34, CCDC50, CCDC6, CCK, CCL18, CCL21, CCL28, CCM2, CCN1, CCNC, CCNE1, CCNE2, CCNL1, CCNO, CCNT2, CD180, CD1C, CD2, CD24, CD276, CD34, CD37, CD38, CD4, CD40, CD44, CD46, CD68, CD79A, CD84, CD9, CDC20, CDC20B, CDC25C, CDC42BPA, CDC42EP3, CDC42EP5, CDC42SE2, CDC45, CDC6, CDCA3, CDCA4, CDCA5, CDCA7, CDH1, CDH26, CDH7, CDHR1, CDIN1, CDK1, CDK10, CDK18, CDK2AP1, CDK5R1, CDK6, CDK7, CDKAL1, CDKL5, CDKN2A, CDKN2B, CDKN2D, CDKN3, CDNF, CDO1, CDON, CDR2L, CDV3, CDYL2, CEACAM1, CEBPG, CEBPZ, CELSR3, CENPA, CENPE, CENPF, CENPI, CENPK, CENPM, CENPN, CEP55, CEP85, CERS1, CES1, CFAP107, CFAP410, CFAP44, CFAP77, CFB, CFDP1, CFP, CHAF1B, CHCHD10, CHD5, CHD9, CHDH, CHEK1, CHMP5, CHRDL1, CHRDL2, CHRM1, CHRNA2, CHTF8, CIB2, CILK1, CIMAP3, CIPC, CIT, CITED2, CKAP2, CKAP2L, CLCNKA, CLEC14A, CLEC4F, CLEC5A, CLIP2, CLIP3, CLSTN1, CLUL1, CMIP, CMTM3, CMTM7, CMTM8, CNKSR2, CNN1, CNNM3, CNOT7, CNTD1, CNTN1, CNTNAP2, CNTNAP3, COG3, COL10A1, COL11A1, COL13A1, COL1A1, COL1A2, COL22A1, COL28A1, COL3A1, COL4A5, COL4A6, COL5A2, COL6A2, COL8A1, COL8A2, COLGALT1, COMMD5, COMP, COMTD1, COPS7B, COQ9, CORO1B, CORO2A, CPAMD8, CPE, CPEB3, CPLX1, CPLX3, CPNE6, CPXM2, CRACR2A, CRACR2B, CRB3, CREB3L4, CREB5, CRIP1, CRIP2, CRIP3, CRLF3, CSNK1A1, CSPP1, CSRP1, CST2, CST3, CST6, CSTF1, CSTF3, CSTPP1, CTBS, CTDP1, CTH, CTHRC1, CTNNA1, CTNNBIP1, CTNND2, CTSC, CTSK, CTSO, CTSZ, CTTNBP2NL, CUL4B, CUX2, CXCL14, CXCL9, CXCR4, CXXC1, CXXC5, CYB561, CYB5A, CYFIP1, CYFIP2, CYP1B1, CYP27A1, CYP2U1, CYP3A5, CYP4X1, CYP4Z1, CYRIB, CYTH3, CYTIP, DACH2, DAXX, DBI, DCAF11, DCAF12L2, DCLK1, DCUN1D1, DCXR, DDC, DDHD2, DDIT4, DDX19B, DEAF1, DEF6, DEFB124, DENND1C, DENND4B, DENND5B, DEPDC1B, DERL3, DES, DGKA, DGKD, DGKH, DGKQ, DGUOK, DHDH, DHODH, DHRS7, DHX32, DIAPH1, DIO1, DIP2A, DIRAS2, DIS3, DISC1, DKK2, DKK4, DLEC1, DLG3, DLGAP1, DLGAP5, DMD, DMTN, DNAAF3, DNAH5, DNAH7, DNAH8, DNAI1, DNAJA3, DNAJC1, DNAJC3, DNAJC9, DNALI1, DNASE1L1, DNHD1, DNMT1, DOCK10, DOCK11, DOCK2, DOCK5, DOCK6, DOK2, DOP1B, DPEP2, DPP4, DPT, DPYS, DRC7, DRD5, DSC2, DSEL, DSP, DTL, DTNA, DTX1, DTX2, DUSP10, DUSP4, DUSP7, DUSP8, DYNC2LI1, DYNLRB2, E2F2, EAF1, EAF2, EAPP, ECHDC1, EDARADD, EDEM3, EDN3, EEF1AKMT3, EEF1B2, EEIG1, EFCAB12, EFHC1, EFNA2, EFS, EGF, EGFL7, EGFLAM, EGR1, EGR3, EHHADH, EIF3H, EIF4EBP1, EIF4G2, ELANE, ELAPOR1, ELAPOR2, ELF2, ELK4, ELMO1, ELMO2, ELMO3, ELOVL7, ELP5, EMC1, EMILIN3, EML5, EMP1, EMP2, ENG, ENKD1, ENO1, ENOSF1, ENTPD1, ENTPD6, ENTREP1, EOGT, EPB41L4A, EPHA4, EPHA5, EPHA6, EPHB3, EPHB6, EPHX2, EPHX3, EPS15L1, EPS8L1, ERBB3, ERBIN, ERGIC2, ERICH1, ERICH5, ERICH6, ERLIN2, ERO1B, ERP27, ERP29, ESD, ESM1, ESRP2, ESRRG, ESYT2, ETFB, EVA1A, EVI2B, EXO1, EXOC1, EXOC6, EXTL2, EYA1, EYA4, F12, F2RL2, F5, FA2H, FAH, FAIM2, FAM110C, FAM117B, FAM124A, FAM131B, FAM135A, FAM13A, FAM13C, FAM170A, FAM171B, FAM177A1, FAM221A, FAM234B, FAM3B, FAM3C, FAM3D, FAM43A, FAM43B, FAM53C, FAM78A, FAM89B, FANCB, FANCL, FAP, FAR2, FARP1, FAXC, FBLN1, FBXL18, FBXL2, FBXL6, FBXL8, FBXO25, FCGR2A, FCHO1, FCMR, FCN2, FCRL2, FDFT1, FEN1, FERMT1, FERMT3, FEV, FGD4, FGD6, FGF10, FGF11, FGF18, FGFRL1, FGL1, FIGN, FKBP1A, FKBP1B, FKBP3, FLACC1, FLI1, FLNC, FLRT2, FMNL3, FMO1, FMOD, FNDC1, FOLH1, FOS, FOSB, FOXB2, FOXD4, FOXD4L5, FOXJ1, FOXL2, FOXM1, FOXN4, FOXP1, FOXP2, FOXS1, FPR3, FREM2, FRK, FRMD5, FRMD6, FRY, FRZB, FSTL1, FSTL3, FTCD, FUCA1, FUT3, FXYD1, FXYD3, FXYD5, FYN, FZD1, FZD3, FZD5, FZD7, FZD9, G3BP2, GAA, GAB1, GABRA1, GABRA2, GABRD, GABRG3, GABRP, GABRQ, GADD45B, GAL3ST4, GALNT7, GALNTL6, GALR1, GAMT, GAPVD1, GAS2L3, GATAD2A, GBA2, GCAT, GCC2, GCGR, GCLC, GCNT1, GCNT2, GDAP1, GDF15, GDNF, GDPD5, GEMIN4, GGA2, GGT1, GGT7, GIMAP6, GIN1, GIT1, GJA4, GJC3, GK5, GLB1L2, GLB1L3, GLIPR2, GLO1, GLP1R, GLRB, GLRX2, GLTP, GLUD1, GMIP, GMNN, GMPR, GNAO1, GNB4, GNE, GNG3, GNG4, GNGT2, GNLY, GNMT, GNPDA1, GOLGA7, GOLIM4, GOLM1, GOLM2, GON7, GP2, GPALPP1, GPBAR1, GPBP1, GPER1, GPHA2, GPHRB, GPM6B, GPNMB, GPR108, GPR137B, GPR141, GPR151, GPR158, GPR171, GPR34, GPR35, GPR4, GPR82, GPRC5D, GPRIN2, GPRIN3, GPT2, GPX3, GRAP, GRB14, GREB1, GRHL1, GRIA3, GRIN3A, GRM7, GRM8, GRXCR2, GSN, GSR, GSTA4, GSTK1, GSTT2B, GSTZ1, GTF3C1, GTPBP8, GUCD1, GUCY1A1, GUCY1A2, H1-5, H1-6, H2AC13, H2AC14, H2AC20, H2BC14, H2BC17, H2BC26, H3C2, H3C7, H3C8, H4C9, HABP4, HAGH, HAGHL, HAPLN3, HAS2, HAUS8, HCAR1, HCAR2, HCAR3, HDAC2, HDAC9, HEATR5A, HECTD2, HELB, HELLS, HERPUD1, HES4, HES5, HES6, HEY2, HFE, HGD, HHIP, HIC2, HIF3A, HIGD1A, HINT1, HIP1, HIP1R, HK3, HLA-DQB1, HLF, HLX, HMCN1, HMGCS2, HMGN1, HMGN3, HMGN5, HMMR, HMOX1, HNF1B, HNMT, HNRNPA1L2, HOMER2, HOOK3, HOPX, HOXA13, HOXB5, HOXB7, HOXB9, HOXC4, HOXC5, HOXC6, HOXC8, HOXC9, HOXD3, HOXD8, HPS1, HPS3, HPS4, HPSE2, HS3ST1, HS3ST3A1, HS6ST3, HSBP1, HSD11B1, HSD17B13, HSD17B6, HSF4, HSPA4, HSPA4L, HSPB6, HSPB8, HTR1F, HUNK, HYDIN, IDE, IDH1, IDH2, IER5L, IFI30, IFT38, IGBP1, IGF1, IGF1R, IGFBP2, IGFBP3, IGFBP6, IGFL1, IGSF21, IGSF5, IGSF6, IKBKE, IL10RA, IL10RB, IL13RA1, IL17RC, IL17RE, IL18RAP, IL1R1, IL20RA, IL21R, IL2RA, IL36R, IL3RA, IL7, ILK, ILRUN, IMMP1L, IMMT, ING5, INHBA, INO80C, INPP5D, INPP5F, INPP5J, INSM2, INSYN2A, INTU, IP6K2, IP6K3, IPO13, IRF4, IRF8, IRX3, ISCA2, ISG20, ISLR2, ISM1, ITGA11, ITGAX, ITGBL1, ITIH5, ITLN2, ITM2C, ITPK1, ITPR2, IZUMO4, JAG1, JAG2, JAKMIP3, JAML, JHY, JMJD7, JMY, JPH2, JPH4, JPT1, JUN, KANK1, KANK4, KAZN, KBTBD11, KCNA3, KCNAB1, KCNC4, KCND3, KCNH6, KCNIP1, KCNJ2, KCNJ5, KCNK1, KCNK12, KCNK15, KCNK4, KCNMB1, KCNMB2, KCNMB4, KCNN3, KCNN4, KCTD1, KCTD12, KCTD18, KCTD3, KEL, KHDRBS3, KIAA0319L, KIAA0930, KIF11, KIF13B, KIF14, KIF15, KIF18B, KIF21B, KIF22, KIF23, KIF2C, KIF3C, KIF4A, KIF5A, KIF7, KLF13, KLF4, KLHDC1, KLHL35, KLHL36, KLHL6, KLHL9, KLK1, KLK10, KLK12, KLK13, KLK14, KLK3, KLK7, KNDC1, KNL1, KPNA2, KPNA4, KRAS, KREMEN1, KREMEN2, KRT14, KRT80, KRT81, KRTCAP3, KSR2, KY, LACTB, LAMA3, LAMB1, LAMP2, LAMP3, LAMP5, LANCL3, LAPTM5, LAT2, LATS1, LBH, LCLAT1, LCMT1, LCN2, LDAH, LDB3, LDHB, LDHD, LDLRAD1, LDLRAD3, LDLRAD4, LEFTY2, LEMD2, LENG9, LFNG, LGALS3, LGALS9, LGALSL, LGMN, LIFR, LILRB1, LILRB4, LIMCH1, LIMK2, LIN37, LINS1, LIPH, LKAAEAR1, LMAN2, LMNB1, LMNB2, LMX1B, LONRF3, LOXL1, LPAR2, LPAR3, LPAR6, LPGAT1, LPL, LRAT, LRCH2, LRFN4, LRIG1, LRMDA, LRR1, LRRC24, LRRC26, LRRC42, LRRC71, LRRC8C, LRRN1, LRWD1, LSAMP, LSM11, LTB4R, LTBP1, LTBP2, LTBP4, LTN1, LVRN, LY6G6D, LY6H, LY86, LY9, LYPD5, LYPLAL1, LYRM2, LYSET, LYSMD2, LZTS1, MACC1, MACROH2A1, MAD2L2, MAFB, MAFF, MAGEC2, MAGED2, MAGEH1, MAGI1, MAGI2, MAL2, MAML3, MAN1A2, MAN1C1, MANSC1, MAP1LC3A, MAP3K20, MAP3K5, MAP6D1, MAP7D2, MAPK1, MAPK10, MAPK8IP2, MAPT, MARCHF1, MARCHF5, MARVELD3, MAT2B, MATK, MATN3, MAX, MAZ, MBNL2, MBNL3, MBOAT2, MBTPS1, MC5R, MCC, MCM10, MCM3, MCM4, MCM6, MCPH1, MCTP1, MCU, MCUB, ME3, MECOM, MED7, MEF2C, MEGF6, MEIS2, MEIS3, MELK, MEN1, MESP1, METTL26, METTL3, METTL5, MEX3A, MFAP3L, MFSD1, MGAT3, MGAT4B, MGLL, MGME1, MGST1, MIA2, MID1, MINPP1, MIPEP, MIPOL1, MKLN1, MLYCD, MME, MMP10, MMP11, MMP12, MMP26, MMP28, MND1, MNX1, MOB4, MOCS1, MOGAT2, MOGS, MPDU1, MPP2, MPPED2, MRPL18, MRPL21, MRPL22, MRPL39, MRPL40, MRPL47, MRPL48, MRPS11, MS4A6A, MS4A7, MSL2, MSL3, MSMB, MSR1, MT1E, MT1F, MT1G, MT1M, MT1X, MT2A, MTARC1, MTARC2, MTDH, MTHFD1L, MTMR2, MTMR3, MTMR8, MTUS1, MTX1, MUC1, MUC16, MVB12B, MVD, MXRA7, MYB, MYBPC1, MYH11, MYH9, MYL9, MYLK, MYO1F, MYO5C, MYOCD, MYOM1, MYORG, MYT1, N4BP2L1, N4BP2L2, NAA16, NAA35, NAA38, NAA50, NAAA, NAALADL2, NAB2, NANS, NAT1, NAT14, NATD1, NCAPD3, NCAPG, NCF4, NCK1, NCOA1, NCOA3, NDFIP2, NDP, NDRG2, NDUFB3, NDUFB6, NECAP2, NECTIN2, NEDD1, NEDD4, NEDD9, NEK11, NEK2, NEO1, NET1, NETO1, NF1, NFATC3, NFIA, NGLY1, NHERF2, NHLH2, NIF3L1, NINJ1, NIPAL1, NIPAL3, NISCH, NKAPL, NKX2-2, NLRC3, NLRP12, NLRP3, NOD1, NOL3, NOS1AP, NOS3, NOSTRIN, NOTCH3, NOX1, NOX4, NPAS2, NPAS4, NPC2, NPL, NPY, NR1D2, NR1H3, NR2E1, NR4A1, NR6A1, NRG1, NRGN, NRK, NRP1, NRROS, NSD3, NSF, NSMCE2, NSUN6, NSUN7, NT5DC1, NT5DC3, NT5E, NTM, NTNG1, NTRK1, NTRK3, NUAK1, NUDT12, NUDT2, NUDT7, NUF2, NUP58, NUSAP1, NVL, NWD1, NXF1, NXPE1, NXPE2, OCIAD2, ODAD3, ODC1, OGN, OIP5, OLFML2B, ONECUT2, OPA3, OR10H1, OR51A7, OR51F2, OR51L1, OR51T1, ORAI1, ORC3, ORC6, ORM2, OS9, OSBPL10, OSBPL1A, OSBPL3, OSBPL8, OSBPL9, OSCP1, OVGP1, P2RX2, P2RY10, P2RY14, P3H2, PABPC1L2A, PABPC1L2B, PABPC5, PACSIN1, PACSIN2, PACSIN3, PAEP, PAG1, PAGE4, PAH, PAIP2, PAK1IP1, PAK3, PALM2AKAP2, PALMD, PANK1, PAOX, PARD6G, PARM1, PARP2, PARPBP, PARVG, PASK, PATJ, PAX9, PBK, PBLD, PCCA, PCDH1, PCDH7, PCDH9, PCMT1, PCP4, PDE10A, PDE11A, PDE1B, PDE3A, PDE4C, PDE4D, PDE4DIP, PDE5A, PDE6G, PDGFC, PDGFRB, PDIA2, PDIA5, PDIA6, PDLIM3, PDLIM4, PDLIM5, PDSS2, PDZD8, PDZRN3, PDZRN4, PEBP4, PECAM1, PEG10, PEMT, PEX10, PGC, PGLYRP2, PGM3, PGM5, PHACTR4, PHAF1, PHB2, PHF21B, PHOSPHO2, PHYHIPL, PI15, PIAS1, PIAS2, PIAS3, PIBF1, PICK1, PIGL, PIGN, PIK3R2, PIK3R5, PIKFYVE, PIM2, PIMREG, PITPNC1, PITRM1, PIWIL4, PKD2, PKP1, PKP2, PLA2G4F, PLA2G6, PLA2R1, PLAAT3, PLAC8, PLAT, PLAU, PLCB2, PLCD4, PLCG1, PLCXD3, PLEK, PLEK2, PLEKHF2, PLEKHG1, PLEKHG4, PLIN1, PLIN2, PLK1, PLK4, PLPP3, PLPP5, PLPP6, PLPPR2, PLPPR4, PLRG1, PLXDC1, PLXNA1, PLXNA4, PLXNC1, PM20D2, PMEPA1, PNCK, PNISR, PNKD, PNLIP, PNPLA7, PNRC1, PODXL, POFUT3, POGLUT3, POLDIP3, POLI, POMT2, POTEE, POTEG, POTEH, PPARG, PPFIA2, PPFIA4, PPHLN1, PPIE, PPM1A, PPM1E, PPP1R13B, PPP1R16B, PPP1R3B, PPP1R3C, PPP1R3D, PPP1R7, PPP2CB, PPP2R2A, PPP2R5B, PPP3CC, PPP4R4, PPP6R1, PRAP1, PRC1, PRDM1, PRDM8, PRDX1, PRG4, PRKAB2, PRKACB, PRKCZ, PRKG2, PROK1, PROSER1, PROSER2, PRR11, PRR16, PRR7, PRRG4, PRSS27, PRTG, PSD3, PSEN1, PSIP1, PSMD2, PSMD7, PSME4, PSMG3, PSPN, PTAFR, PTBP3, PTDSS1, PTEN, PTGDS, PTGER1, PTGES, PTK2, PTK2B, PTMA, PTN, PTPN12, PTPN7, PTPRD, PTPRE, PTPRM, PTPRN2, PTPRR, PTPRT, PTTG1, PVR, PYGB, PYGL, PYGO1, PYHIN1, PYROXD1, QPCT, QSER1, RAB13, RAB23, RAB27A, RAB27B, RAB31, RAB32, RAB33A, RAB3B, RAB3IP, RAB5C, RAB6B, RAB7A, RAB9B, RABEP2, RAC2, RACGAP1, RAD21, RAD54L, RAI14, RALGAPA2, RALGPS1, RALGPS2, RALY, RAPGEF1, RAPGEF4, RAPH1, RARB, RARS2, RASA3, RASAL1, RASAL2, RASAL3, RASD1, RASD2, RASGEF1A, RASGRF2, RASGRP1, RASGRP3, RASL11B, RASSF1, RASSF5, RASSF6, RBFA, RBFOX3, RBM18, RBM19, RBM24, RBMS3, RBP7, RC3H2, RCAN3, RCE1, RCN1, RCN3, RCSD1, RDH11, RDH16, RELN, REM1, RENBP, REPS2, RER1, RET, RETREG1, REXO2, RFC2, RFX3, RGN, RGP1, RGS11, RGS16, RGS19, RGS5, RHBDF2, RHEBL1, RHOBTB3, RHOG, RHOH, RHOV, RIC3, RIMS2, RINL, RLN2, RMI2, RNASE4, RNASE6, RNASEH2A, RND2, RNF128, RNF130, RNF185, RNF186, RNF19A, RNF34, RNF39, RNF41, RNF43, RNLS, ROBO2, ROBO3, ROPN1L, RORC, RPAIN, RPE65, RPGR, RPL10, RPLP1, RPRM, RPS4Y2, RPS6KA2, RPS6KA3, RPS6KB2, RPS7, RPUSD1, RRAGB, RRAGC, RREB1, RRM1, RRM2, RRS1, RSAD2, RSPH10B2, RSPO2, RTCB, RTN2, RUMY4, RUNX1, RWDD2A, RXYLT1, SAAL1, SACK1D, SALL4, SAMD3, SASH3, SATB1, SCAMP3, SCAMP5, SCIMP, SCIN, SCN1B, SCN7A, SDHAF1, SDHAF3, SDHAF4, SDS, SEC14L1, SEC14L2, SEC23B, SEC63, SELENON, SEMA4B, SEMA4F, SEMA4G, SEMA6A, SEPTIN10, SEPTIN4, SERINC2, SERPINA3, SERPINB11, SERPINB6, SESN1, SESN3, SEZ6L2, SFMBT2, SFRP2, SFRP4, SFTPA2, SGO1, SGO2, SGPP2, SH2D1A, SH2D3A, SH2D3C, SH3BP4, SH3RF2, SHANK2, SHB, SHC1, SHCBP1, SHD, SHISA2, SHISAL2A, SHOX2, SIAE, SIAH2, SIDT1, SIGLEC7, SIGLEC8, SIK2, SIM2, SKIC3, SLA2, SLAIN1, SLC10A7, SLC12A2, SLC13A3, SLC14A1, SLC15A2, SLC15A3, SLC16A10, SLC18A2, SLC20A1, SLC22A17, SLC22A23, SLC22A3, SLC22A4, SLC23A1, SLC23A2, SLC25A13, SLC25A20, SLC25A23, SLC25A30, SLC25A4, SLC25A42, SLC25A5, SLC26A1, SLC26A5, SLC28A3, SLC29A1, SLC2A12, SLC2A4, SLC2A5, SLC2A6, SLC35C1, SLC35D2, SLC35D4, SLC35F2, SLC35F3, SLC36A4, SLC37A2, SLC37A3, SLC38A11, SLC3A1, SLC41A2, SLC44A3, SLC45A3, SLC46A2, SLC51A, SLC51B, SLC5A6, SLC60A1, SLC6A20, SLC6A6, SLC7A2, SLC7A4, SLC7A6OS, SLC7A8, SLC9A2, SLCO1A2, SLCO2B1, SLCO4C1, SLF2, SLITRK4, SLPI, SMAD4, SMAD9, SMAP2, SMIM29, SMOC1, SMOX, SMPDL3A, SMPDL3B, SMTN, SNAI2, SNAP23, SNAP25, SNORC, SNRK, SNRNP35, SNRNP40, SNTB2, SNX14, SNX25, SOCS2, SOD1, SOD3, SORBS1, SORBS2, SORCS2, SORD, SOX14, SOX8, SOX9, SP140, SP5, SP6, SP8, SPA17, SPAG1, SPAG5, SPAG9, SPARCL1, SPATA13, SPATC1L, SPC25, SPCS3, SPDEF, SPIB, SPMAP2, SPNS2, SPOCK2, SPOCK3, SPP1, SPRING1, SPRR1A, SPRY2, SPRY4, SPSB1, SRARP, SRC, SRCIN1, SRD5A2, SRGAP3, SRM, SRP54, SRPK1, SRPX2, SRSF5, SRSF6, SSH1, SSR4, SSTR1, SSU72, ST3GAL1, ST6GAL1, ST6GALNAC1, ST6GALNAC4, ST6GALNAC5, ST6GALNAC6, ST8SIA4, ST8SIA6, STAB1, STAM2, STAMBP, STAP2, STARD10, STARD4, STC2, STIMATE, STK10, STK26, STK4, STMN1, STMN2, STN1, STOX2, STRA6, STRC, STT3A, STX3, STX8, STXBP6, STYK1, SUB1, SUCLA2, SUGCT, SULF1, SULT2B1, SUSD2, SUSD6, SV2B, SVEP1, SVIL, SWT1, SYCE1L, SYK, SYNE3, SYNM, SYNPO2, SYT12, SYT6, SYT7, SYTL1, SYTL4, SZRD1, TACC2, TACC3, TACR2, TADA2A, TAF13, TAF1C, TAFA1, TAFA3, TAFA5, TANC1, TANGO2, TAOK2, TAOK3, TARP, TAS1R3, TBC1D22B, TBC1D31, TBC1D9, TBCD, TBL1Y, TBX3, TCF12, TCF15, TCF21, TCF7L2, TCFL5, TDO2, TDRP, TEKT1, TEKT4, TENM1, TENM3, TENM4, TENT5C, TEP1, TET1, TFRC, TGM3, THAP6, THBS2, THSD1, THY1, THYN1, TIFA, TIGD2, TIGD5, TIMM21, TINCR, TJP2, TK1, TLE1, TLR10, TM6SF1, TM9SF1, TMC6, TMEM119, TMEM120B, TMEM121B, TMEM130, TMEM131L, TMEM132D, TMEM145, TMEM14C, TMEM164, TMEM178A, TMEM183A, TMEM185A, TMEM187, TMEM200A, TMEM217, TMEM220, TMEM229B, TMEM243, TMEM26, TMEM266, TMEM38A, TMEM44, TMEM59L, TMEM63C, TMEM79, TMEM87B, TMEM98, TMPRSS2, TMPRSS3, TMSB10, TMTC3, TMX3, TNC, TNFAIP8, TNFRSF10B, TNFRSF18, TNFRSF19, TNFRSF21, TNFRSF4, TNFSF10, TNFSF13B, TNKS, TNMD, TNPO3, TOM1L1, TOMM40L, TOP2A, TOP3A, TOR3A, TOR4A, TOX2, TPD52, TPD52L1, TPM1, TPM2, TPPP3, TPR, TPX2, TRAK1, TRAM1L1, TRAT1, TREM2, TRIM36, TRIM46, TRIM47, TRIM5, TRIM8, TRIM9, TRMT11, TRMT61A, TROAP, TRPC4, TRPC7, TRPM2, TRPV6, TSC22D1, TSC22D3, TSEN54, TSLIG2, TSLIG3C, TSPAN12, TSPAN6, TSPO, TSPYL1, TTC12, TTC13, TTC16, TTC17, TTC29, TTC39A, TTC8, TTC9C, TUBA3D, TUBA4B, TUBB3, TUBB4A, TUSC3, TXNDC16, TXNL1, TXNRD1, TXNRD2, TYMS, TYROBP, TYRP1, UBA52, UBASH3A, UBASH3B, UBE2B, UBE2C, UBE2D3, UBE2E3, UBE3C, UBR5, UBXN11, UCHL3, UFL1, UFM1, UFSP1, UGT2B17, UHMK1, UHRF1, UNC5D, UNCX, UNG, UPF2, URB2, URI1, USP10, USP14, USP21, USP39, UTP4, UTP6, VAMP1, VANGL2, VARS2, VASH1, VASH2, VAX2, VCAN, VCL, VCPIP1, VEGFB, VEZT, VGLL3, VIPR1, VIRMA, VIT, VLDLR, VMO1, VPREB3, VPS37A, VPS37B, VPS53, VPS8, VRK3, VSIG1, VSIG2, VSTM2A, VSTM4, VWA3A, VWA5B1, WDFY4, WDR17, WDR38, WDR49, WDR59, WIF1, WLS, WNK3, WNK4, WNT11, WNT2B, WNT5A, WNT5B, WNT7B, WNT8B, WRN, WRNIP1, WT1, WTAP, XBP1, XPO1, XRCC4, YAE1, YBEY, YBX2, YIPF1, YME1L1, YPEL4, ZBTB10, ZBTB16, ZBTB20, ZBTB32, ZBTB46, ZC3H14, ZC4H2, ZCCHC2, ZDHHC1, ZDHHC16, ZDHHC2, ZFHX2, ZFHX3, ZFP36, ZFYVE28, ZG16B, ZHX3, ZIC2, ZIC5, ZIK1, ZMAT5, ZMYM2, ZMYND10, ZMYND8, ZNF16, ZNF185, ZNF2, ZNF200, ZNF22, ZNF225, ZNF24, ZNF277, ZNF32, ZNF322, ZNF324B, ZNF334, ZNF350, ZNF367, ZNF391, ZNF404, ZNF423, ZNF432, ZNF454, ZNF467, ZNF491, ZNF556, ZNF589, ZNF623, ZNF655, ZNF668, ZNF677, ZNF69, ZNF697, ZNF707, ZNF708, ZNF740, ZNF746, ZNF761, ZNF778, ZNF789, ZNF831, ZNRF2, ZXDC
Column: 13148_2016_260_MOESM3_ESM.txt--gene

Genes (26): ANO7, ARHGEF7, ATXN7, CDC25B, CFAP161, CPT1A, FOXI1, KCNG2, KCNMB4, MIA2, MKI67, MME, MRPS28, NAPSA, PLK1, PTPRN2, RP1, RRM2, SEMA3F, SLC15A2, SLC67A2, TMEM131L, TMEM132D, VWA3B, YPEL3, ZNF267
Column: 13148_2016_260_MOESM2_ESM.xlsx-FH_TCGA_CORR_52CPGs_07072016-Unnamed_2

Paper: PMC5024414
